Paper: PMC4720265
Gene lists read by software from the paper's tables and supplementary files (Rummagene). Names were converted to human gene symbols, whatever the organism studied; row order is not kept.

Column: v1.xml-TABLE_2-Gene_symbol
Genes (22): KLF10, KCNMB4, YY1, THY1, AGTR2, IGFBP3, ARG2, KLF6, HIF3A, PIM1, CFH, TGFBI, STAT1, SMOC2, C4A, SFRP2, ARHGAP26, PTGFRN, C4B, PLAU, HIPK2, S1PR1
